Source: Rummagene, which extracts columns of genes from supplementary tables. Genes are given as human symbols even where the study used another organism, and not in the table's order.

Genes (19): CBS SLC2A1 MTHFR ALDH5A1 L2HGDH SLC22A5 DPYD CYP27A1 ACADS BTD PAH BCKDK PHKA2 TCN2 MOCS1 ACY1 ACAT1 DHCR7 NAGLU
Column: genes-14-00803.nxml--Gene_MIM_Number_Methods_of_Genetic_Testing

Paper: PMC10138025
